Paper: PMC12681489 (part 1 of 3)
Gene lists read by software from the paper's tables and supplementary files (Rummagene). Names were converted to human gene symbols, whatever the organism studied; row order is not kept.

Column: 12035_2025_5420_MOESM2_ESM.docx-1-Gene_Protein
Genes (12): MRPL15, AGK, NDUFS6, ALDH1L1, MRRF, BCKDK, SLC25A44, PDK2, SLC25A29, QTRT1, SDHAF1, ALDH2

Column: 12035_2025_5420_MOESM3_ESM.xlsx-GCST006906_mQTL-Located_Gene
Genes (705): MRPS25, MRPL38, MDH2, ACSS1, WARS2, PGAM5, NDUFS6, PANK2, NDUFA6, PARL, ARF5, HMGCL, PRDX2, COX8C, SDHB, SLC25A15, ABHD11, PCCA, PRDX5, MTO1, FASTKD5, MRPS18A, NDUFV2, ACAD9, TRUB2, COX10, NUDT13, PREPL, AMT, DCXR, MCAT, NMNAT3, TRMT1, ENDOG, DNM1L, TIMM10, SUCLA2, NT5DC2, MCU, GSR, PIF1, BLOC1S1, MTHFD1L, ALDH1B1, GRPEL1, RHOT1, ACOT11, HSPA9, MRPL13, LETM1, TSFM, COMTD1, ALDH7A1, TOMM5, GTPBP10, RTN4IP1, UQCRH, OXCT1, QDPR, SLC25A39, RPIA, RARS2, UCP3, TIMMDC1, COMT, ALDH3A2, ACSF3, TST, SLC25A13, SLC25A36, MRPL32, SURF1, OSBPL1A, ETHE1, PCK2, GLYAT, GHITM, NDUFA12, CYP11B2, CS, COQ10B, HIBADH, DNAJC15, ALDH1L1, MRPL15, TIMCC, DCAKD, SLC25A45, ATAD1, SARS2, LIPT2, GLRX2, GOT2, ME3, MRPS10, SLC25A23, AK4, ETFB, NDUFA11, AGXT, AKR1B10, SPG7, NT5M, MLYCD, AKAP1, ASPNAT, TIMM22, FABP1, METTL17, GRPEL2, AADAT, CLYBL, ADCY10, HINT1, NDUFC1, ARG2, MRPL17, UQCR11, TSTD1, RDH13, SLC25A24, LYRM2, IDI1, UQCR10, COQ3, CYP24A1, OGDHL, D2HGDH, COQ7, THEM5, DHX30, TRIAP1, SLC25A37, CLPB, FDX1, CYC1, SPATA19, CYP11B1, MRPS5, TMEM177, MRPL40, SOD2, SLC25A40, IBA57, MRPS2, ACCS, CA5A, MTX2, SPHKAP, ACOT13, SDHC, MRPL44, ACLY, LRPPRC, UQCRFS1, NDUFS2, COX7A2, MPV17L2, OAT, NSUN4, SFXN4, TTC19, NFU1, MCCC1, SLC25A1, GCDH, PMAIP1, ACADVL, SPIRE1, PLSCR3, PTGR3, MRPS21, TMEM11, NNT, AGPAT4, COX7B2, MFN2, MRPS23, VDAC1, MRPL16, DMPK, SAMM50, CRYZ, SUOX, NLN, PHYH, GATM, THNSL1, COX4I1, MRPL1, PNKD, BCKDHB, ECHS1, MTFP1, ACAD8, MRPS27, OXNAD1, SLC25A46, PDK2, SDHD, COX7A2L, IDH3A, CEP89, POLG2, OPA3, SFXN5, BDH1, MRRF, BCL2A1, ELAC2, CMPK2, FBXL4, TMEM65, GFM1, BAK1, HAGH, CLPP, ACSL6, COQ10A, PDE12, MRPL52, MRPL36, PDHX, CKMT2, MCCD1, CBR4, MCCC2, DBI, BNIP3, CHCHD5, CISD1, CROT, LDHAL6B, MGST3, MRPL20, LYRM4, MTPAP, MTRFR, BCKDHA, CYP11A1, COQ2, POLDIP2, RMND1, DNLZ, RHOT2, SLC25A47, ACADSB, DHRS7B, MRPS15, COX15, TIMM17A, COX19, HAO2, BCAT2, PDSS1, PGS1, PHB1, SLC25A19, BCL2L10, CISD3, PYCR2, SIRT5, MRPL10, RBFA, UCP2, MACROD1, AGXT2, LIAS, NME4, FAHD1, PDF, ISCU, ABAT, TOMM40L, TOP1MT, EPHX2, SPATA20, METAP1D, TMEM70, DNA2, MRPS26, BIK, STOM, TRMT61B, MTG1, ATAD3B, PRDX3, MRPS9, ACADS, ABHD10, ACSL1, SDHA, STYXL1, ATPAF1, ALDH18A1, RPUSD3, NUDT19, ACOT7, SLC25A4, SLC30A9, PRELID2, STX17, ALDH5A1, MRM1, PRODH, CRAT, ABCD3, CASP3, HADHB, MRPS14, ACSS3, NIPSNAP3B, BCL2L11, PARK7, SLC25A21, CPOX, BBC3, ATAD3A, PDE2A, CCDC127, SFXN1, POLG, SLC25A34, GPAM, PXMP4, CBR3, RAB24, TOMM7, GDAP1, ACACA, MRPL46, PMPCB, PTRH1, SLC25A29, GPX4, COX7A1, NDUFA2, COASY, LYPLAL1, NDUFB6, PUS1, DHRS4, IDH3B, FAM162A, TMEM186, COQ5, UCP1, MOCS1, TIMM50, NDUFAF4, MMAB, ACACB, ACSM5, CPT1B, MRPL51, CHPT1, TK2, RDH14, HMGCS2, TAMM41, UQCRQ, CARS2, MRPL54, MPV17, OPA1, LDHD, OXR1, SLC25A25, MRPL33, NDUFB1, LETM2, SIRT4, ACSM3, MUL1, UQCRB, MTFR1, SPHK2, ABCB6, NDUFB9, TXN2, UQCC4, COXFA4, TFB1M, SCP2, MIMS1, PICK1, BOK, CASP9, TXNRD2, MRPL19, PPA2, SLC25A30, FTH1, GLS2, ADCK2, PPIF, MRPS35, PDK1, GLOD4, BOLA3, PMPCA, ALAS1, NBR1, AASS, OGG1, CASP8, FASN, PRELID1, ECI2, C2orf69, CHCHD1, AURKAIP1, TRIT1, MRPL47, PTCD1, NDUFA10, DECR1, DGUOK, RFK, ACSF2, SPRYD4, METTL5, SLC25A28, PET117, IMMT, NME6, MTHFD2, ECHDC1, LIG3, MRPS33, C5orf63, MRPS6, SUCLG2, SLC25A41, TRNT1, NIF3L1, SDHAF1, MMADHC, NT5DC3, CHCHD3, MRPL55, VARS2, DMGDH, PDP1, BOLA1, NLRX1, GUK1, CRLS1, YBEY, MTFMT, MSRB3, LAP3, PPTC7, ECHDC2, GTPBP3, ALKBH7, ACSM1, FECH, MRPL24, GPX1, STARD7, FHIT, GCAT, NAGS, ABCB8, SLC25A33, LETMD1, HDHD3, FARS2, MTIF2, NDUFS7, NDUFB2, CPT1C, NSUN2, BNIP3L, POLRMT, NDUFA7, TOMM20, MSRA, PDK4, COX6A2, TOMM34, RSAD1, MRPS11, TRAP1, PDHB, REXO2, MCL1, SDR39U1, FKBP10, NDUFAF1, GLRX5, FPGS, METTL8, NDUFA13, SPTLC2, ALDH4A1, MTCH1, DNAJC11, FXN, TIMM13, NTHL1, GADD45GIP1, ADCK1, LONP1, MRPL34, SIRT3, OGDH, AK3, PINK1, GLDC, MGST1, HPDL, FASTK, SDHAF2, ISCA1, MRPL23, THEM4, ISCA2, C1QBP, SFXN2, FKBP8, HTATIP2, ABCD2, CPT2, ABCB10, MRPL27, MRPL4, TFAM, COQ6, ALDH6A1, IDH2, DARS2, BCKDK, TSPO, LACTB, HSDL1, HEBP1, CYB5B, ISOC2, SLC25A38, SLC25A16, IFI27, HADHA, ECI1, THG1L, FLAD1, RNASEH1, OXA1L, DHRS1, CAT, MRS2, PNPT1, TOMM6, SARDH, MIMS2, PC, NDUFA9, FIS1, HSD17B8, MRPL48, CYB5R3, BCL2, MRPL42, AKAP10, SND1, SLC25A44, ETFA, MRPL18, PDP2, MRPL9, BCO2, DHRS2, ADHFE1, TDRKH, CCDC90B, PISD, GPT2, GUF1, HADH, PRSS35, MRPS24, CCDC51, AIFM3, AIFM2, FASTKD4, ACAT1, ECH1, NME3, AMACR, BAX, PITRM1, MSRB2, ECSIT, NARS2, QTRT1, LARS2, C8orf82, HINT3, COX16, NDUFS8, NDUFV3, BCL2L1, C6orf136, SLC25A48, SLC25A10, EFHD1, SLC25A18, TRMU, CHCHD4, DHODH, PDSS2, PAM16, ACADM, TIMM44, AGMAT, SHMT2, AGPAT5, NDUFA5, TXNRD1, GPD2, PARS2, VPS13D, DLD, AKR7A2, COX17, ALDH1L2, NIT1, COX4I2, DNAJC30, OCIAD2, LDHB, ALDH9A1, NOA1, ALDH2, COX11, MRPL28, CMC1, ME2, TARS2, AGK, ADCK5, NDUFS3, SPR, SDSL, IDE, OXCT2, NDUFB4, SLC25A26, DNAJC19, NDUFS5, MTHFS, OMA1, ACP6, NIT2, LYRM1, NIPSNAP3A, EXD2, NIPSNAP1, PDHA2, NUDT8, PPM1K, GOLPH3, DNAJC4, SNAP29, CPT1A, SLC25A27, PLD6, PCBD2, NDUFC2, LYRM7, RPUSD4, SLC25A42, SCO2, MRPL21, ECHDC3, COX6B2, PTCD2, HSD17B4, MTIF3, CHCHD6, MRPS18B, METTL4, TEFM, MRPL37, COQ9, DLAT, EXOG, CHCHD2, COX5A, CYP27A1, NEU4, ACOT2, SUCLG1, HTRA2, PPOX, L2HGDH, MRPS17, IVD, MRPL41, MISO1, SERHL2, GLS, MRPL43, GRHPR

Column: 12035_2025_5420_MOESM3_ESM.xlsx-GCST006906_eQTL-probeID
Genes (833): ACADS, OXR1, BPHL, DGUOK, COX5A, GTPBP10, CYP24A1, ACAT1, TSTD1, TOMM40L, MRPS16, ACADSB, DLD, FTH1, NDUFA8, TIMMDC1, MRPS18A, IVD, SLC25A35, NDUFB5, ALDH2, RARS2, SLC25A16, ECHS1, PDP1, NDUFV2, PUSL1, NSUN3, AKR7A2, KMO, NDUFAF4, LYPLA1, ECSIT, COA7, FASTKD4, DHTKD1, PDK2, POLG, CYP11A1, DCXR, PTPMT1, THEM5, SERAC1, TIMM50, ETFDH, PHYH, FDPS, DHRS1, AMT, CLPX, TMEM205, ISCA1, CPT2, SLC25A27, GSTZ1, NDUFAF1, NDUFA9, IFI27, ACSL6, MTHFD2L, ALDH4A1, ENDOG, NME6, VDAC2, GRSF1, COX6C, TRNT1, HSDL1, COX6B2, GPT2, DUS2, MRPL2, MRPL22, SLC25A4, C8orf82, NDUFS4, NDUFB8, ABCB8, DDX28, SIRT4, GFM1, PNPLA8, MRPS22, ALDH18A1, MTFR1, MECR, ALDH3A2, MRPL49, ARL2, MPC1, BOLA1, FDXR, PMPCB, MRPS6, DECR1, ERAL1, TK2, TST, NDUFAF7, MRPL54, NT5M, METAP1D, NUDT19, MMAB, AUH, SLC25A29, LIAS, ACSM1, OXLD1, NDUFS7, COQ9, NME3, HIBCH, IDH3A, TFB1M, ATPAF2, ELAC2, ABCD2, XPNPEP3, SIRT5, ACOT13, LYRM1, SLC25A36, LYRM9, CARS2, HADHA, MTCH2, OGDH, TRMT61B, BOK, MTCH1, NT5DC3, SLC25A37, HIBADH, NAGS, MRPL55, TIMM13, CPT1C, TUFM, ACSS1, OXCT1, SMIM20, NDUFB6, NADK2, PET100, GCDH, CRAT, SNAP29, NUDT9, MDH2, MRPS10, AIFM2, PDE2A, IMMP2L, ALDH6A1, TIMM9, MMAA, SLC25A28, ADCK5, PAM16, ADCY10, SDHAF1, IDH2, GDAP1, FASTKD5, AHCYL1, CRLS1, TOP1MT, OGG1, UQCC1, MFN1, MRPL37, COQ5, LRPPRC, DCAKD, CHCHD7, TMEM70, MRPL12, MCCC2, GATM, ACLY, COASY, MRPL39, HDHD3, SDSL, UQCRQ, LDHD, MGST1, ACSF3, RDH14, RDH13, MRPL52, BOLA3, GLYCTK, NLRX1, COA4, ACAA2, PIF1, TXN2, TSPO, IDH3B, PCCB, CASP3, PNKD, CHCHD6, PPTC7, TRAP1, CDK5RAP1, AGPAT5, OCIAD1, PRELID1, TEFM, AIFM3, NDUFS2, ANGEL2, PHB1, SLC25A19, BCL2L2, SLC25A30, COX14, SLC25A44, FPGS, COQ4, BDH1, IMMT, GFM2, MICU3, MRPL36, OMA1, LACTB, SUPV3L1, ADCK2, ARF5, THEM4, PINK1, FAHD1, LYRM4, TMEM143, ALDH1B1, MRPL10, SUOX, TCAIM, NUBPL, METTL5, MRPL27, GUF1, CHCHD10, PTGR3, MRPL50, COX4I1, TRMU, BCL2L11, TOMM7, OCIAD2, CASP8, UQCRB, GOLPH3, PCCA, SLC25A12, PISD, AK4, MRPL28, TDRKH, PYCR2, POLRMT, MFF, NDUFB1, COX20, SLC30A9, EFHD1, ABCD3, MRPL21, NDUFC2, CEP89, IDE, MRPL23, TIMM22, L2HGDH, AGPAT4, NIPSNAP3B, TIMM10, PDSS2, SLC25A45, SLC25A24, NDUFA12, ATPAF1, TOMM22, CCDC90B, NDUFA5, GPD2, MRPS9, MRPL34, MTO1, THNSL1, BCAT2, MRPL14, DNAJC30, SERHL2, GUK1, NUDT13, POLB, RMDN1, NDUFAF6, PRIMPOL, BCL2L13, SAMM50, PRDX2, MUL1, NDUFC1, SFXN3, MTX3, SDHAF2, CAT, NBR1, NIF3L1, GOT2, NDUFB10, EXOG, NDUFS8, OXCT2, MTHFD1L, SLC25A1, MIPEP, TMEM126B, MIEF1, CYC1, PGS1, CBR4, NSUN4, ACAD8, C5orf63, MRPL9, HADH, METTL17, SLC25A22, SLC25A51, CASP9, PNPT1, TIMCC, ACADM, MALSU1, AARS2, FIS1, CHCHD4, SYNJ2BP, COX6B1, FASN, ALKBH7, DNAJC15, QDPR, AGK, NDUFB9, ALDH7A1, TMEM14C, LAP3, MRPL17, MRPS34, NUDT5, BCL2, NDUFA6, PDK4, DIABLO, TIMM44, MSRB2, ACSF2, COXFA4, COA6, HADHB, NT5DC2, FAM185A, TFB2M, NDUFAF3, ACP6, NNT, SDHA, LARS2, SDR39U1, ACSL1, PCK2, GPAT2, DNM1L, SDHC, METTL8, DUT, GLDC, MRPL16, FARS2, PDF, PPM1K, PLD6, SPG7, FOXRED1, PRDX6, CKMT2, MCCC1, COX16, NDUFA7, COX11, RSAD1, SLC25A23, SLC25A34, COX10, DMPK, MRPS23, PDE12, HMGCL, PRDX3, MGST3, NDUFA13, DLAT, MUTYH, MRPS7, TRIAP1, SLC25A38, MRPL1, RPUSD4, MRPS31, EHHADH, SOD1, ME3, MIMS2, MTHFD2, MRPS15, UQCRC1, LIPT1, COA1, OPA1, OXNAD1, SETD9, DHRS7B, MTFMT, ATAD3A, CISD1, HSDL2, CBR3, NDUFV3, COQ2, MICU1, CROT, TMEM177, GSR, GLOD4, UQCRH, APEX1, GLRX2, MRPL48, NIT2, SLC25A41, PREPL, FASTKD3, PTGES2, ACAA1, SLC25A42, PRDX5, NUDT6, TSFM, MARS2, SPTLC2, YME1L1, DTYMK, RAB24, MRPL33, DNAJA3, SURF1, PTCD1, TMEM186, ECI1, PITRM1, NTHL1, MRPL53, BIK, GRPEL1, SLC25A15, UNG, MRPL44, GCAT, SARDH, ASPNAT, YBEY, C1QBP, BLOC1S1, RHOT1, MTX1, TARS2, LYPLAL1, SFXN2, USP30, MOCS1, GLS, MPST, MGME1, GPX4, NGRN, ABHD11, POLDIP2, SPRYD4, HSD17B4, MRS2, TFAM, UCP2, PGAM5, MRPS18C, ACADVL, METTL15, CLPB, ME2, NDUFA3, MRPL41, NDUFS5, FDX1, CRYZ, UQCRC2, DNLZ, RPUSD3, CMC2, ACSS3, MRPS24, BID, LONP1, GTPBP3, MRPS35, AASS, UQCR10, NDUFS1, LDHB, CHCHD5, ABHD10, HARS2, TTC19, PPA2, COX18, NIT1, CYB5B, ALAS1, PTCD2, RPIA, MRPL4, IARS2, PMPCA, SMDT1, COX19, NDUFA10, NSUN2, PPOX, COQ3, COX7A2L, MTFR1L, DLST, OAT, MRPL40, ACAD10, HEMK1, PCBD2, HTRA2, SPHK2, MRPL38, FAM162A, NDUFAF5, BNIP3L, MRPS25, STARD7, CPT1A, STOM, SIRT3, MRPS17, HTATIP2, D2HGDH, GSTK1, SLC25A25, DHRS4, MRPS11, MICU2, C15orf61, FHIT, NME4, FASTKD1, DNAJC4, GLUD1, MRPL13, BAX, MCEE, QRSL1, SLC8B1, NDUFAF2, ALDH9A1, MSRB3, THG1L, C6orf136, SFXN4, ACACB, LACTB2, NIPSNAP3A, FXN, SFXN1, ETHE1, PDHX, SUCLG1, FASTKD2, ARMC10, SMIM8, ISOC2, CPOX, SARS2, HAGH, STOML2, SLC25A46, RNASEH1, PAICS, HSCB, MPC2, BCS1L, MTFP1, TMEM65, LIG3, SLC25A39, COX15, HSPE1, SCO1, ATAD1, PARL, ACOT7, DAP3, CPT1B, GRHPR, MRPL24, PANK2, NLN, LETM2, IDI1, GFER, KGD4, COA5, EXD2, BCL2A1, PXMP4, MAVS, SLC25A13, PHB2, MLYCD, DBI, MSRA, TIMM10B, BCL2L1, HIGD2A, ETFB, DHODH, OXSM, RTN4IP1, COQ10B, MRPS26, METTL4, SND1, CRY1, NDUFB2, CLPP, TOMM5, UCP3, ALKBH1, MTX2, CHCHD3, DNA2, GPAM, CMPK2, ECHDC1, TRMT5, IBA57, PDPR, TOMM34, ACAD9, STX17, COMT, LETMD1, PDHB, YRDC, LIPT2, MRPL15, AKAP10, GLRX5, MRPL32, NDUFB7, MTRF1L, FASTK, FECH, SLC25A26, NIPSNAP1, NUDT8, MRPL47, NDUFAB1, COQ6, PUS1, ACSM3, ISCA2, VDAC1, MRPL19, SUGCT, SFXN5, AK3, CHPT1, FBXL4, AKAP1, MRPL18, GRPEL2, PLGRKT, PARS2, SLC25A3, ETFA, PRSS35, MRPL42, AK2, NDUFA2, CMC1, BCKDHB, SDHB, CCDC127, BBC3, MTIF3, STYXL1, EPHX2, COX8A, ALDH5A1, ECI2, PICK1, BAK1, LYRM7, NDUFS6, MRPS12, TXNRD2, MRPL20, MTG1, MISO1, SPIRE1, MRPS14, NMNAT3, GLS2, BCKDK, RMDN3, ECHDC2, PDSS1, AFG3L2, REXO2, HSD17B8, MTIF2, UQCC2, MRPS33, SUCLG2, OXA1L, CHDH, COX17, MTRFR, CYP27A1, MRPL35, ACCS, SLC25A32, SHMT2, VWA8, RHOT2, SUCLA2, TOP3A, MMADHC, PDK1, BCKDHA, MRPL43, GPX1, NOA1, OSBPL1A, ABAT, COQ7, CYCS, GATC, ADHFE1, DBT, HIGD1A, GHITM, LYRM2, MRPL51, TXNRD1, MTHFS, NARS2, MIMS1, ACOT11, EARS2, NFU1, COMTD1, DARS2, ISCU, MTPAP, MFN2, MTRF1, PTRH2, CYB5R3, POLG2, RBFA, PARK7, TIMM21, PMAIP1, COQ10A, TOMM20, CLYBL, SPATA20, BNIP3, CHCHD2, MCL1, TRMT10C, YARS2, MIEF2, MPV17L2, WARS2, ATAD3B, NDUFA11, SLC25A40, TIMM17A, ACOT2, PPIF, BCO2, VARS2, ECH1, MTG2, HINT1, ADCK1, TAMM41, ECHDC3, RFK, AMACR, SLC25A11, SCP2, RMND1, PNPO, AGMAT, MRPS30, BAD, TRIT1, NUDT2, HEBP1

Column: 12035_2025_5420_MOESM3_ESM.xlsx-GCST006906_eQTL-Located_Gene
Genes (841): WARS2, FASTKD4, AASS, SLC25A32, NTHL1, ADCK5, NDUFC1, MRPL40, NUDT2, UQCRC1, LYPLA1, GCDH, ACADVL, THEM5, MRPL1, LDHD, TIMCC, NUDT19, COX8A, HTATIP2, GSTZ1, DNAJC4, TDRKH, ALDH1B1, COASY, ACSS1, MARS2, NDUFAB1, NDUFB5, MRPS18C, CROT, NDUFAF7, MPC2, BOK, CYB5B, PMAIP1, RHOT1, UCP3, SNAP29, MRPL13, MRPL12, DMPK, TOMM7, TIMM21, COX15, NUDT13, ETFDH, PUSL1, DHRS7B, ECHDC3, NME6, SLC25A23, AK3, MCCC2, ADCK1, SPHK2, DUT, PGAM5, CHCHD3, PRDX2, METTL5, REXO2, MTHFD2L, MTX2, OGG1, IDI1, MTRF1L, NT5DC3, COQ10A, MPC1, COQ10B, DHRS4, LRPPRC, RNASEH1, SIRT3, BCL2L11, TRIAP1, ALDH6A1, MRPL37, MRPL27, MRPS34, COQ6, GSTK1, NDUFAF1, DDX28, FECH, OPA1, CLPB, NDUFS7, METTL4, MRPL14, TOMM40L, COX14, BCL2, NDUFS4, AGPAT5, MRPS23, NDUFA10, HSD17B8, PPA2, TIMM44, NT5DC2, ISCA2, SFXN5, TUFM, SMDT1, NDUFS6, TFB1M, GLOD4, CEP89, PHB2, GFM2, PAICS, NIPSNAP3A, MRPL36, TSPO, ME2, SDHAF1, NFU1, RARS2, BOLA3, FIS1, OMA1, ACOT2, PINK1, PCK2, SLC25A38, TRAP1, SUCLG2, MRPL20, MECR, OXR1, PDSS1, HSD17B4, BAD, PDK1, GATM, TK2, BCKDHA, NDUFB8, PISD, RPIA, SLC25A41, GDAP1, DNLZ, RBFA, MRPL55, FASTKD3, SDHC, NLRX1, SPTLC2, CHCHD2, SLC25A45, DCAKD, HDHD3, MRPL4, EXOG, TRMT5, CHCHD10, MLYCD, TAMM41, AKAP10, BAK1, CMPK2, TOP1MT, PCCA, HINT1, GPD2, ACAT1, BOLA1, MRPL23, FASTKD1, SOD2, VDAC2, DHODH, CHDH, ACP6, TRMT10C, GLS, ACSF2, CRLS1, CPOX, POLDIP2, PDHB, XPNPEP3, L2HGDH, MAVS, GOLPH3, MRPL45, RTN4IP1, MRPL43, ADHFE1, NDUFS8, ADCY10, TRNT1, GLDC, DLD, AKR7A2, EFHD1, PARL, ENDOG, MRPL42, MRPL35, MRPL47, ALDH3A2, MMAA, BCL2A1, YRDC, ETFA, FASN, SLC25A36, LACTB2, FDXR, NIPSNAP3B, PTPMT1, ALDH5A1, PTGES2, COQ9, NSUN2, HSCB, PNKD, MALSU1, CMC2, NADK2, GRSF1, SLC25A1, SLC25A25, CYP11A1, ABCB8, MFF, CPT1B, ATPAF1, TIMM22, NDUFB9, GRHPR, NIT1, MRPL10, MRPL33, PCCB, ATAD3B, COMT, MTX3, NDUFB2, SPG7, TIMMDC1, LIPT1, CYP27A1, NDUFA11, MRPL19, SLC25A44, HIGD2A, SOD1, SETD9, MTG1, CLYBL, MRPS6, VARS2, ALAS1, OAT, MRPS26, COQ7, SDHAF2, PTRH2, MRM1, NGRN, SURF1, C6orf136, OXCT1, PLGRKT, MRPL32, PLD6, OCIAD1, BDH1, ACSF3, ACCS, TIMM23, ECSIT, SLC25A29, ACACB, ABHD11, AIFM2, THNSL1, NDUFS2, GLRX5, ACSM1, LDHB, LAP3, CRYZ, EARS2, GPX4, QDPR, COX17, SLC25A39, RDH14, RMND1, MTX1, PPM1K, FASTK, SLC25A27, TARS2, BNIP3L, DLAT, SUPV3L1, POLG, COA6, SLC25A22, AIFM3, TSTD1, MSRB2, IVD, PMPCA, STYXL1, SFXN3, IDH3B, MSRB3, MGME1, ABCD3, NDUFA3, ERAL1, NNT, BPHL, MTIF3, NDUFS5, BCL2L1, IARS2, CHCHD6, SLC25A37, TMEM70, C15orf61, EPHX2, LYRM4, LONP1, MRPL9, SAMM50, DNA2, SUCLG1, MRPL39, HARS2, DECR1, OXNAD1, AKAP1, SLC25A51, BCAT2, UQCC2, OGDH, MTRFR, UCP2, RAB24, TRIT1, MRPS16, MRPL50, PREPL, ACOT11, NDUFAF4, HMGCL, TMEM143, SUGCT, EXD2, COX5A, TRMU, MTFR1, MRPS7, FHIT, CYB5R3, UQCRB, MCCC1, IDH2, PRDX5, SLC25A46, RSAD1, TIMM10, GFM1, HSPE1, YBEY, NAGS, MRPS21, MRPL51, COX7A2L, MIPEP, ACAD9, PDHX, TMEM65, MRPL53, LYRM1, ISCU, NLN, TCAIM, LETM2, DNAJA3, SLC25A26, RFK, HSDL1, MPV17L2, PRDX6, PHYH, HTRA2, ATAD1, OXCT2, MRPS33, CYC1, PRSS35, SCO1, PPIF, CCDC127, METTL17, QRSL1, PDK2, MRPL41, MRPS31, MRPL44, SFXN4, PPOX, CARS2, PDPR, GRPEL1, HADHB, BCO2, LETMD1, ETHE1, STOML2, OXLD1, MCEE, SMIM8, MRPL49, CPT1C, CASP9, ACAA1, MRPS14, GPX1, COA4, ACACA, AUH, SYNJ2BP, PARK7, COX6B2, CLPX, GPT2, NDUFAF5, MTRF1, ACAD10, PYCR2, PICK1, NDUFA9, ECI1, UNG, SCP2, DNM1L, CHPT1, AK2, SLC25A35, NDUFAF3, TOMM22, RPUSD3, BCKDK, NT5M, IDH3A, MRPL16, DAP3, CYP24A1, MRPL18, CRY1, TMEM14C, NDUFA5, CISD1, RDH13, NUDT8, TXNRD1, SIRT5, NME4, HIBADH, MRPS25, MDH2, COX20, GUF1, CBR3, PMPCB, COXFA4, HEMK1, NUDT6, CHCHD4, SLC25A30, ACADM, TIMM50, PUS1, PET100, DHTKD1, MRPS12, HIGD1A, ACOT7, MTIF2, LIAS, SPRYD4, POLB, MSRA, CKMT2, MTCH1, NSUN3, SLC25A11, ACSM3, ALDH9A1, HAGH, NDUFA8, LIG3, DCXR, SHMT2, SLC25A34, TOP3A, PDF, NDUFC2, ACOT13, ANGEL2, GRPEL2, TIMM9, STOM, TOMM5, NDUFV3, MRPL34, CLPP, NUBPL, MRPS15, ARF5, ASPNAT, HSDL2, NDUFA6, NUDT9, METTL8, NDUFS1, CDK5RAP1, D2HGDH, UQCRC2, IMMT, SPATA20, LARS2, THG1L, CPT1A, MRPS17, EHHADH, GTPBP3, MRPL15, ABHD10, SDR39U1, ARL2, AGK, SUCLA2, LYRM2, MFN2, FAM185A, AGPAT4, CPT2, NIF3L1, GSR, MRPL22, SIRT4, ADCK2, GPAM, USP30, ACSL6, MMAB, TSFM, BCL2L2, SERHL2, COX19, AK4, MIEF1, PDE2A, GUK1, PRELID1, MTPAP, BAX, MRPS10, MRPL38, RHOT2, FASTKD5, RMDN3, LYRM7, TMEM126B, ETFB, PIF1, ARMC10, MIMS1, SLC25A13, NDUFB7, MICU1, NBR1, CASP8, FOXRED1, PGS1, TMEM205, ATPAF2, SARS2, COMTD1, FAM162A, MGST1, NIPSNAP1, LYPLAL1, MRPS30, CHCHD7, COX4I1, NMNAT3, KMO, ABCD2, DUS2, TFB2M, SLC25A4, SLC25A3, MRPS9, DTYMK, SFXN2, STARD7, TIMM13, TMEM177, OXSM, ACADS, MRPS22, PTCD1, NDUFA7, TRMT61B, NUDT5, ALKBH1, TIMM10B, ECHDC1, SDHA, MRPL54, COX6B1, VDAC1, OSBPL1A, SCO2, NME3, UQCC1, FARS2, PNPLA8, ISOC2, MICU3, NDUFA12, PPTC7, GLS2, ABAT, C5orf63, HADH, UQCRH, SDSL, IMMP2L, MOCS1, MRPL28, COX11, IFI27, ACLY, ATAD3A, PHB1, MRPL21, OCIAD2, SLC30A9, ECHS1, SUOX, METAP1D, IDE, MTHFS, COX18, SLC25A42, PCBD2, DLST, SMIM20, GLRX2, PNPT1, MTO1, TOMM20, MRPS18A, FDX1, THEM4, ACADSB, NSUN4, AGMAT, HIBCH, PDSS2, SLC25A19, GLYCTK, MUTYH, DBT, MFN1, NIT2, CRAT, SARDH, PDK4, NOA1, NDUFA2, KGD4, PITRM1, SERAC1, HADHA, BBC3, MICU2, ALDH4A1, MRPL48, MUL1, CHCHD5, NDUFAF2, ELAC2, ECHDC2, MTHFD2, GOT2, DNAJC30, SFXN1, BCKDHB, MTFR1L, PDP1, MRPS11, MRPL2, DNAJC15, BCS1L, ECH1, FAHD1, PNPO, FDPS, MRPS24, BNIP3, MCL1, COX10, MTG2, GTPBP10, MTHFD1L, ACAD8, COQ3, NDUFB6, OXA1L, UQCRQ, C8orf82, LIPT2, MMADHC, ALDH18A1, FASTKD2, FTH1, TTC19, COA1, TFAM, PRIMPOL, MRS2, LACTB, DGUOK, BCL2L13, DBI, MRPL17, TIMM17A, DHRS1, MTFMT, NARS2, MIEF2, FPGS, PTCD2, GATC, ISCA1, PTGR3, ALDH7A1, BIK, TMEM186, GFER, MRPL52, COQ5, SLC25A12, METTL15, GPAT2, UQCR10, CYCS, C1QBP, TEFM, YARS2, CMC1, ME3, VWA8, GCAT, COA7, AFG3L2, IBA57, SLC25A40, ALKBH7, LYRM9, PDE12, ACAA2, SLC25A16, SLC25A24, DARS2, HEBP1, PAM16, NDUFB1, AMACR, CASP3, ALDH2, PXMP4, POLG2, PRDX3, MPST, TOMM34, NDUFA13, SLC25A28, ECI2, SDHB, NDUFAF6, COX16, TXN2, RPUSD4, BID, MRPS35, AHCYL1, STX17, AMT, COQ4, FXN, AARS2, NDUFB10, SLC8B1, CAT, CCDC90B, YME1L1, MIMS2, DIABLO, GHITM, COX6C, PANK2, FBXL4, TST, ACSS3, SND1, MTFP1, BLOC1S1, MGST3, RMDN1, SLC25A15, MISO1, GLUD1, MRPL24, TXNRD2, SPIRE1, COA5, MYO19, POLRMT, ACSL1, CBR4, COQ2, NDUFV2, APEX1, MTCH2, PARS2

Column: 12035_2025_5420_MOESM3_ESM.xlsx-GCST006906_pQTL-probeID
Genes (90): TST, ACADSB, FDX1, GRHPR, FABP1, HSDL2, EPHX2, CKMT1B, MMUT, TIMM10, ACAA1, LONP1, CPOX, BNIP3L, SOD1, MTHFD2, DECR1, NME3, IMMT, RIDA, UNG, ECI2, LAP3, HADH, BID, DBI, TXNRD1, FHIT, NUDT2, BOLA1, MCEE, CA5A, PRDX6, QDPR, ACP6, PRDX5, COMT, FXN, NIT1, GLRX5, LACTB2, PRDX3, MECR, CMC1, AGXT, SOD2, FIS1, SUOX, NIT2, NUDT5, RTN4IP1, CHCHD10, CASP3, MAVS, C2orf69, ALDH5A1, CASP9, GFER, METAP1D, BCL2, PLSCR3, ECHDC3, CHCHD6, EFHD1, ATP5IF1, MSRA, TDRKH, ACOT13, GSR, COQ7, APEX1, MTIF3, HEBP1, PRDX2, CKMT1A, SDHB, ACADM, SCP2, DTYMK, NFU1, SNAP29, PTGES2, DCXR, ECHS1, HAGH, CAT, GRPEL1, ARG2, CASP8, PARK7

Column: 12035_2025_5420_MOESM4_ESM.xlsx-UKB-b-6358_mQTL-Gene_symbol
Genes (706): RAB24, PTCD1, MRPL34, MIMS2, NDUFS2, MTPAP, PMAIP1, ECHS1, SNAP29, SLC25A34, NDUFA9, UCP1, OPA3, PLSCR3, NLN, NT5DC2, IBA57, NDUFB2, MRPL46, GSR, CLYBL, ABCD3, MRPL42, ISCA2, MRPL20, METTL4, SLC25A48, TEFM, SUCLA2, DNA2, RHOT2, C5orf63, SLC25A30, CAT, EXD2, CPOX, TRIAP1, NME3, CA5A, RFK, BCKDHA, GADD45GIP1, PGS1, SURF1, CYP27A1, GOLPH3, DNAJC30, SPTLC2, LETM2, SLC25A16, FTH1, RMND1, ACP6, TIMM50, CPT1B, CASP3, ALAS1, NDUFC1, ETFA, TAMM41, MCCC1, COX7A1, SPR, LYRM4, TIMMDC1, RPIA, TIMM17A, HADHB, FAM162A, SDHAF2, PPTC7, IVD, AKR7A2, ACSF2, BCL2, ECI2, ACOT11, MRPS11, MRM1, AKAP1, COX15, NEU4, COX7B2, ACSM3, BIK, MMAB, GTPBP10, GLOD4, ABHD10, HADH, MACROD1, PDHB, PRDX5, OXCT2, MRPL17, OMA1, PHYH, HINT1, SLC25A33, MFN2, LYRM2, SLC25A29, CYP11A1, SPRYD4, DHRS2, FARS2, TSTD1, SLC25A18, NDUFB1, SIRT5, CCDC51, ACSL1, NARS2, WARS2, HIBADH, METAP1D, IDH2, COQ2, NDUFA10, AIFM2, DLAT, TRNT1, MRPL52, MTIF3, HTRA2, ECHDC2, NIT1, NDUFAF1, PIF1, PDE2A, ISCA1, ME3, MRPL32, MTX2, ACADVL, TK2, COX6B2, SPHK2, GUK1, TRAP1, DGUOK, FPGS, HSD17B8, ELAC2, PARS2, MRPL55, UQCR11, PANK2, MTHFD1L, ABHD11, POLRMT, RDH14, COQ3, AKR1B10, BDH1, RBFA, VARS2, OPA1, SLC25A36, TRMU, PITRM1, PYCR2, SERHL2, ARF5, CRLS1, CLPB, MRPL18, MRPL24, MRPS5, MIMS1, LRPPRC, ISOC2, ACACB, GTPBP3, DNAJC4, GPAM, HSD17B4, MRPL19, ACSF3, STX17, GLDC, TXN2, THG1L, PINK1, BCL2L1, GLYAT, PDSS1, SDHB, PRSS35, METTL17, QTRT1, CHCHD3, ALDH7A1, COX10, CMPK2, LONP1, DNAJC19, MPV17L2, TMEM65, NBR1, LETM1, PET117, MRPL15, COQ5, CYP11B1, DCAKD, SLC25A46, PCCA, ALDH9A1, GPT2, STOM, LIG3, TMEM177, MRPS26, COX19, PDP2, BCL2A1, HAGH, COQ9, MRPS23, SARDH, CHCHD4, MRPL28, CISD3, HAO2, BCL2L10, SLC25A41, GDAP1, RARS2, NSUN2, LIPT2, ARG2, ABCB6, DNAJC11, AADAT, MRPL9, MCCC2, NAGS, SLC25A39, CROT, YBEY, TOMM40L, BNIP3, NDUFV3, ACOT7, LYRM7, MRPL44, FBXL4, MRPL23, CISD1, MRPS9, DNLZ, EPHX2, DHRS4, MRPL21, NDUFS5, NDUFS3, SPG7, PDHX, SPATA19, CHCHD2, BOLA1, PRDX2, FHIT, DNM1L, PRELID2, MSRA, MSRB3, MRPS15, UQCC4, PARL, BOK, GRPEL2, MCAT, TST, DNAJC15, MTFR1, ACOT13, DECR1, ALDH1B1, ADCK2, MTFP1, SLC25A47, PTGR3, COX17, PXMP4, DLD, SDSL, MRPS27, AASS, MRPL47, AURKAIP1, LYRM1, SDR39U1, OGG1, MTCH1, TXNRD1, FASTK, NLRX1, AGK, COMT, SDHC, SLC25A4, HSPA9, NDUFS8, NIPSNAP3B, MGST1, HPDL, PC, AGPAT4, CHPT1, PDK2, ECHDC3, SFXN1, IDI1, CHCHD5, DHX30, COQ10B, PMPCA, PDF, BLOC1S1, PDK1, MRPL43, FECH, SCO2, MUL1, COX4I2, SDHA, NDUFV2, ME2, AGPAT5, COXFA4, SUOX, FASN, STYXL1, ASPNAT, TIMM22, C6orf136, SLC25A23, LACTB, SPHKAP, SFXN5, TIMM10, HMGCL, PCK2, FKBP10, COX5A, RSAD1, AK4, SLC25A15, THNSL1, ALDH4A1, SFXN2, ACAD8, MTHFS, TMEM70, GLS, PDE12, BOLA3, MTRFR, MRPS24, COQ6, SARS2, CBR4, CYB5B, SND1, TIMM13, ATAD1, TOMM34, BAK1, DCXR, ECH1, OSBPL1A, GCDH, MTIF2, ADCK5, PREPL, GLS2, FASTKD4, MRPL54, GUF1, OXNAD1, ABCB8, SAMM50, POLG, PPA2, ALDH5A1, NUDT19, PUS1, MRPS25, IFI27, BBC3, SLC25A24, FTMT, ACSS1, NDUFAF4, CYC1, COX6A2, METTL8, TXNRD2, ETFB, PNPT1, HMGCS2, MCL1, LDHAL6B, OXA1L, RHOT1, SPIRE1, GLRX2, NMNAT3, COX8C, NDUFS6, SLC25A42, ACADSB, TOMM7, TOMM5, MRPL13, MGST3, NSUN4, COQ10A, CASP8, SLC25A40, SCP2, OXR1, CYP24A1, DARS2, CMC1, SOD2, COX11, D2HGDH, SDHD, LDHB, NOA1, CKMT2, MRPL1, L2HGDH, MRPS18B, DHODH, PISD, TMEM11, SLC25A25, MRPS21, HINT3, SHMT2, SLC25A38, UQCRQ, MRPL16, MRPL40, TRUB2, COQ7, ACADS, RPUSD3, GFM1, MLYCD, COX7A2, IDE, PHB1, AMACR, FASTKD5, NDUFS7, NDUFB4, RDH13, OAT, MTHFD2, SLC25A13, FKBP8, FXN, CPT1A, ALDH3A2, SLC25A21, PNKD, GPD2, AK3, PICK1, THEM5, CASP9, SLC25A19, UQCRFS1, MRRF, DHRS7B, DBI, C1QBP, AKAP10, MPV17, SLC25A1, MSRB2, HSDL1, CRYZ, IMMT, MRPS10, BCKDHB, OXCT1, PARK7, ADCK1, LIAS, CYP11B2, RTN4IP1, AMT, CCDC127, GATM, AIFM3, PCBD2, SLC30A9, MTG1, ACCS, BCL2L11, SDHAF1, TFAM, NDUFB9, DMGDH, NDUFA11, MRPS17, HTATIP2, PLD6, MRPL4, MRPL27, TOP1MT, STARD7, MMADHC, SLC25A45, IDH3A, ACSM1, NDUFA2, ALDH1L1, MTFMT, ACOT2, UCP2, TSFM, TMEM186, BAX, NUDT8, MTO1, AGXT, SLC25A10, ACSM5, ALDH6A1, MRPL51, TARS2, BNIP3L, NIF3L1, FDX1, CCDC90B, ALDH1L2, NUDT13, CHCHD6, EFHD1, NDUFC2, UQCRB, PRDX3, ETHE1, AGXT2, EXOG, BCAT2, SUCLG1, FAHD1, FIS1, CLPP, ATAD3A, REXO2, ACAT1, NTHL1, BCKDK, ENDOG, NDUFA13, MOCS1, VPS13D, NFU1, MRPS35, ECI1, CPT2, LDHD, PDK4, TTC19, POLDIP2, ABCD2, NIPSNAP3A, DMPK, LETMD1, METTL5, PAM16, GLRX5, NDUFA12, NDUFA6, LYPLAL1, MRS2, SLC25A28, COX16, BCO2, TSPO, ATPAF1, SLC25A26, SUCLG2, MRPS18A, COX7A2L, MRPS6, MRPL37, TIMCC, HEBP1, CYB5R3, NT5M, CRAT, TRMT61B, PDP1, CARS2, NDUFA5, SLC25A27, FLAD1, MRPS33, PPOX, ALDH18A1, ALKBH7, PMPCB, OGDHL, PDHA2, MRPL33, ATAD3B, RNASEH1, SFXN4, MRPL38, PPIF, ECSIT, SLC25A44, UQCR10, MRPL48, UQCRH, CPT1C, NT5DC3, COASY, NME4, PPM1K, ACADM, MRPS14, ACSS3, QDPR, ACLY, OCIAD2, MRPS2, COX4I1, ISCU, GRPEL1, SLC25A37, MISO1, DHRS1, AGMAT, HDHD3, NDUFA7, LAP3, PRODH, MRPL10, TOMM20, NME6, C2orf69, CS, SIRT3, SPATA20, ACAD9, PTRH1, COMTD1, NDUFB6, GPX1, TOMM6, CEP89, ACSL6, MCU, NIPSNAP1, GCAT, TIMM44, NIT2, HADHA, GRHPR, IDH3B, TDRKH, MRPL36, ABCB10, PDSS2, ADCY10, CHCHD1, ABAT, C8orf82, GHITM, ACACA, MDH2, LARS2, PGAM5, TRMT1, AUH, FABP1, TRIT1, ALDH2, OGDH, CBR3, RPUSD4, UCP3, THEM4, GPX4, NNT, ECHDC1, PTCD2, VDAC1, MCCD1, GOT2, TFB1M, PRELID1, ADHFE1, SIRT4, POLG2
